Paper: PMC3587640
Source: Rummagene, which extracts columns of genes from supplementary tables. Genes are given as human symbols even where the study used another organism, and not in the table's order.

Column: pone.0056954.s006.xls-Table_S2-Table_S1A_Genes_of_SP_showing_higher_expression_than_MP
Caption: were commonly downregulated; no commonly up- or downregulated microRNAs were matched to the criteria (**Table S1A**)  Genes of SP showing higher (Table S1A) or lower (Table S1B) expression than MP. Genes SP/MP>2.0, Genes SP/MP<0.5 are listed respectively.(XLS)  Click here for additional data file
Genes (41): AURKB TOP2A KIF15 NEK2 SKA1 AVEN ASPM GLS EPC1 EZH2 GTSE1 NUSAP1 PCF11 CDC20 AKIRIN2 KIF11 EBLN2 TIPARP CLK1 CCNB1 CENPE PSMA5 KNL1 DNAJB9 SHCBP1 LDLR NDC80 CBFB CDC25C CDC42EP3 HMMR NFKBIA ARHGAP4 ARF4 UBE3C UBE2D3 MED26 KIF2C TPX2 NCAPG RACGAP1
